Paper: PMC10719324
Source: Rummagene, which extracts columns of genes from supplementary tables. Genes are given as human symbols even where the study used another organism, and not in the table's order.

Column: 41598_2023_Article_49176.nxml--LMMRFO_vs; 41598_2023_Article_49176.nxml--Function
Caption: Table **6**  Friedman test for the five algorithmsF1F2F3F4F5F6F7Mean ranks
Genes (5): F2 F7 F3 F5 ATP5PF
